Gene lists read by software from the paper's tables and supplementary files (Rummagene). Names were converted to human gene symbols, whatever the organism studied; row order is not kept.

Genes (13): ADRA2A AGPAT2 AKT2 BSCL2 CAV1 CIDEC LIPE LMNA MFN2 NOTCH3 PCYT1A PLIN1 PPARG
Column: 11892_2025_Article_1602.nxml-Table_1-Gene

Genes (13): BANF1 DDR2 EPHX1 FBN1 KCNJ6 LMNA PDGFRB PIK3R1 POLD1 POLR3A SLC25A24 SPRTN ZMPSTE24
Column: 11892_2025_Article_1602.nxml-Table_2-Gene

Paper: PMC12367897
